Paper: PMC2716811
Gene lists read by software from the paper's tables and supplementary files (Rummagene). Names were converted to human gene symbols, whatever the organism studied; row order is not kept.

Column: aci-2007-085.nxml--Cytokines_1
Caption: The expression levels of each cytokine in EBC and saliva are shown in **Table 3**  Each cytokine expression level in ebc and salivaIL-16M-CSFGCSFIL-2MIP-1αMCP-1IL-17IL-1βIL-6MIGI-309IL-12p40IFN-γGM-CSFIL-13MCP-2ICAM-1IL-7IL-12p70IL-11
Genes (12): CCL1, CCL2, CCL8, CSF3, CXCL9, ICAM1, IL11, IL13, IL17A, IL2, IL6, IL7
